Paper: PMC10817850
Gene lists read by software from the paper's tables and supplementary files (Rummagene). Names were converted to human gene symbols, whatever the organism studied; row order is not kept.

Column: 18_2023_5035_MOESM2_ESM.xlsx-hypoxvsnormoxpadj005_txt-V4
Genes (1785): A2M, A4GALT, AANAT, AARSD1, ABCA10, ABCB6, ABCC1, ABCC2, ABCC5, ABHD3, ABHD4, ABTB1, ACACB, ACADM, ACAP1, ACAT2, ACBD4, ACLY, ACOT1, ACSL1, ACSL4, ACSS2, ADAMTS4, ADAMTS5, ADAT2, ADCY7, ADGRG6, ADIRF, ADISSP, ADM, ADORA2A, ADPRS, ADSS1, AFAP1L1, AGO4, AGPAT5, AGR2, AIMP1, AK4, AKNAD1, ALCAM, ALDH1A2, ALDH3A2, ALDOA, ALDOC, ALG14, ALG6, ALKBH2, ALKBH5, ALKBH8, ALPK1, ALPK3, ALPP, ALS2CL, AMD1, AMER1, AMIGO3, AMOTL2, AMPD3, ANAPC4, ANG, ANGPT1, ANGPTL4, ANKLE2, ANKRD13A, ANKRD29, ANKRD37, ANKRD9, ANKZF1, ANLN, ANO7, AOX1, AP1M2, AP1S2, AP1S3, AP5B1, APAF1, APBB1IP, APC2, ARFGAP3, ARFGEF3, ARFRP1, ARHGAP45, ARHGEF18, ARHGEF37, ARID3A, ARID5A, ARL4D, ARLN, ARMC10, ARMC7, ARNT2, ARRB2, ARRDC3, AS3MT, ASF1A, ASF1B, ASTN2, ATF3, ATG2A, ATG2B, ATG4C, ATG9A, ATP10D, ATP11C, ATP1B1, ATP5MC1, ATP6AP1, ATP6V0A4, ATP8B3, ATR, AVEN, AVIL, AVPI1, B3GALT6, B3GNT4, B3GNT9, B4GALNT4, BACE2, BACH1, BAG2, BAMBI, BBC3, BBX, BCAS2, BCCIP, BCKDHA, BCL10, BCL3, BCL6, BCS1L, BEND3, BEND6, BHLHE40, BIRC3, BLMH, BMAL1, BMERB1, BMF, BMP6, BNIP3, BNIP3L, BOP1, BORCS6, BPGM, BRF2, BRICD5, BRINP3, BRME1, BSG, BTBD3, BTBD8, BTD, BTG1, BTN3A1, BTN3A2, BZW1, C11orf68, C11orf86, C11orf91, C12orf57, C15orf62, C19orf44, C1QL1, C1QTNF1, C1orf198, C2CD5, C2orf92, C3orf52, C8G, C8orf58, CA9, CABLES1, CACFD1, CACHD1, CACNB2, CALCOCO1, CAMK2D, CAMK2N1, CAPRIN2, CARD14, CARHSP1, CARNMT1, CASP4, CASP9, CAV1, CAVIN3, CBFA2T3, CCDC107, CCDC112, CCDC125, CCDC127, CCDC169-SOHLH2, CCDC183, CCDC62, CCDC71L, CCDC78, CCDC86, CCDC88A, CCM2L, CCN3, CCN5, CCND1, CCNE2, CCNG2, CCR3, CCSAP, CCT6A, CD22, CD70, CD82, CDA, CDC14B, CDC42BPG, CDC42EP2, CDC6, CDH10, CDIP1, CDK18, CDK5RAP1, CDK6, CDK9, CDKN1A, CDKN1B, CDKN1C, CDKN2D, CDT1, CEBPB, CEBPD, CELSR3, CENPX, CEP19, CEP250, CEP83, CERCAM, CERS1, CFAP119, CFAP44, CFAP58, CFAP70, CFAP96, CFH, CGAS, CHAC1, CHAC2, CHCHD6, CHLSN, CHML, CHORDC1, CHRNA5, CHTF8, CIC, CIMAP1B, CINP, CITED2, CITED4, CLCC1, CLCN4, CLCN6, CLCN7, CLCNKA, CLIP4, CLK1, CLK3, CLSTN1, CLYBL, CMBL, CNGB1, CNIH3, CNOT8, CNRIP1, COBL, COBLL1, COG6, COL15A1, COL26A1, COL4A6, COL7A1, COL9A2, COQ10A, COQ3, CORIN, CORO2A, COX10, COXFA4L2, CPEB3, CPLX1, CPNE2, CRABP2, CRACDL, CRAT, CRB2, CRB3, CREBL2, CREBRF, CREG2, CRIP2, CRISPLD2, CRKL, CRYZ, CSF1R, CSNK1E, CSNK1G1, CSPG5, CSRNP1, CSRP2, CTDSP1, CTSC, CTSF, CTSK, CTU2, CUTC, CWC27, CXCR4, CXXC5, CYB5B, CYB5D2, CYB5R3, CYLD, CYP1A1, CYP2R1, CYP51A1, CYRIB, DAGLA, DARS1, DCAF13, DCAF5, DCPS, DDA1, DDB2, DDIT3, DDIT4, DDR1, DDX10, DDX31, DEGS1, DEMA1, DENND1B, DENND5A, DERPC, DFFA, DHCR24, DHCR7, DHDDS, DHRS13, DHRS3, DHRS7, DHTKD1, DHX29, DHX32, DHX35, DHX40, DHX57, DIMT1, DIPK2A, DISP1, DKK1, DLX4, DNAJB14, DNAJB2, DNAJB4, DNAJB5, DNAJC19, DNAJC2, DNAJC24, DNAJC25, DNASE1L1, DNM2, DNTTIP2, DOCK5, DOK3, DOP1A, DOP1B, DORIP1, DOT1L, DPAGT1, DPCD, DPF3, DPH2, DPH5, DPH7, DPY19L3, DPYSL2, DRAM1, DROSHA, DSEL, DSP, DST, DTD2, DUS1L, DUS2, DUSP1, DUSP10, DUSP2, DUSP3, DUSP4, DUSP5, DVL2, DYNC2H1, DYNC2I1, DYNC2LI1, DYNLT3, DYRK1B, DYRK4, DYSF, E2F7, EARS2, EBP, EBPL, ECH1, EDN2, EDRF1, EEF1A1, EEF1AKMT3, EEF2, EEF2K, EEF2KMT, EEIG2, EFEMP1, EFEMP2, EFHD2, EFNA1, EFNA3, EFNA4-EFNA3, EFR3B, EGLN1, EGLN3, EIF2B3, EIF3J, EIF5A2, EIPR1, ELAVL2, ELAVL3, ELF3, ELL2, ELOVL3, ELP4, EMC2, EMC9, EMG1, EML4, EMP1, EMP2, ENAH, ENDOD1, ENDOG, ENDOV, ENO1, ENO2, ENOSF1, EPDR1, EPHA5, EPOP, EPOR, EPS8L2, ERAP2, ERBB2, ERCC2, ERCC8, ERG28, ERLIN2, ERO1A, ERRFI1, ESCO1, ESF1, ESPN, ETNPPL, EVA1A, EXOC6, EXOG, EXTL2, EYA3, F8, FA2H, FADS1, FADS2, FAH, FAHD1, FAM110C, FAM111B, FAM114A2, FAM124A, FAM13A, FAM162A, FAM216A, FAM3C, FAM43A, FAM47E-STBD1, FANK1, FARS2, FARSB, FASN, FASTKD1, FAT4, FAXDC2, FBLN1, FBN1, FBXO10, FBXO16, FBXO22, FBXO32, FBXO41, FBXO42, FCHO1, FDFT1, FDPS, FDX2, FDXACB1, FDXR, FERMT1, FERRY3, FGF2, FGFBP1, FGFR3, FHAD1, FHIP1A, FHL1, FIBCD1, FKBP8, FKTN, FLAD1, FLCN, FLVCR2, FNIP2, FOLR1, FOS, FOSB, FOSL2, FOXC2, FOXF2, FOXL1, FOXO3, FOXO4, FOXO6, FPGT, FPGT-TNNI3K, FRA10AC1, FRAT2, FRMD4B, FRMD8, FRRS1, FSCN2, FSTL3, FTH1, FUOM, GABPB1, GABRE, GADD45B, GAL3ST1, GALNS, GALNT10, GALNT12, GALNT6, GALNTL6, GAPDH, GARIN1A, GAS1, GAS7, GATA6, GBE1, GCA, GCDH, GCFC2, GCHFR, GCLM, GCNT3, GDF1, GDF11, GDF15, GDPD1, GEMIN2, GEMIN5, GEMIN6, GET1-SH3BGR, GFM2, GFUS, GGPS1, GIPC2, GJC1, GLMN, GLP2R, GLS, GLTP, GNE, GNL3L, GNPNAT1, GOLGA8A, GOSR1, GPAM, GPAT3, GPATCH4, GPD1L, GPER1, GPI, GPNMB, GPR146, GPR160, GPR176, GPR37L1, GPRC5A, GPRC5C, GPT2, GRAMD1C, GRAMD2A, GRAMD2B, GRK3, GRN, GTF2E2, GTF2F2, GTF2H2, GTF2H3, GTF2IRD2B, GTF3C3, GTF3C6, GTPBP10, GUF1, GULP1, GXYLT2, GYG1, GYS1, H1-0, H2BC5, H6PD, HACL2, HAGH, HBB, HBP1, HCN2, HCN3, HDAC5, HDHD5, HDIP1, HEATR1, HEATR5A, HECW1, HEMK2, HERC1, HERC3, HERC5, HERPUD1, HES2, HES4, HEXIM1, HEY1, HFE, HGH1, HIBCH, HIC2, HIKESHI, HILPDA, HIP1R, HIVEP2, HK1, HK2, HKDC1, HLA-A, HLA-B, HLA-C, HLA-E, HLA-G, HLF, HMG20B, HMGCR, HMGCS1, HMOX1, HNRNPH2, HOGA1, HOMEZ, HOOK2, HORMAD1, HOXA13, HOXD10, HOXD11, HPCAL1, HPD, HPDL, HPRT1, HPS1, HR, HRH1, HROB, HS1BP3, HSBP1L1, HSD17B7, HSPA1A, HSPA1B, HSPB7, HSPD1, HSPE1, HYAL3, HYPK, ICAM1, ID1, IDE, IDH2, IDI1, IER3, IER5, IFIT2, IFNAR1, IFNAR2, IFT140, IFT70A, IFT81, IL15, IL17RC, IL17RE, IL27RA, IL32, IMP3, IMPA1, INAFM2, ING1, ING2, INHBB, INO80C, INPPL1, INSIG1, INSIG2, INSL4, INSR, INTS3, INTU, IPMK, IRAK1BP1, IRAK2, IRF1, IRF2BP2, ISCU, ISG20, ISG20L2, ISM1, ITGA5, ITGB2, ITGB8, ITPRIP, IZUMO4, JAK2, JAKMIP3, JMJD4, JMJD6, JUN, JUNB, JUND, KANK2, KANK4, KAT2A, KBTBD2, KBTBD6, KCNK1, KCNK3, KCNMB2, KCNN4, KCNQ1, KCTD11, KCTD15, KCTD21, KDELR3, KDM1B, KDM2A, KDM2B, KDM3A, KDM4B, KDM6B, KDM7A, KDSR, KHNYN, KIAA0586, KIAA1217, KIAA1671, KIAA2013, KIF13A, KIF21A, KIF26A, KIF2C, KIF3A, KIF3C, KIF7, KIFC3, KITLG, KIZ, KLC3, KLF10, KLF5, KLF6, KLHL24, KLHL35, KLHL38, KLRC3, KRT13, KRT7, KSR1, KYAT1, LACTB, LARS2, LDHA, LDLR, LETMD1, LIAS, LIG3, LIMS2, LIPH, LIPT2, LLGL2, LMTK1, LNPK, LOC112694756, LOC128125814, LOC400499, LOC728743, LONP1, LOX, LOXL2, LPCAT1, LPIN1, LPIN2, LRIF1, LRP1, LRP2BP, LRP4, LRRC40, LRRC8B, LRRC8D, LRRFIP1, LSS, LTBR, LTV1, LY6K, LYAR, LYRM7, LZTFL1, LZTR1, LZTS2, MAB21L3, MAFF, MAFK, MAGEF1, MAK16, MAMLD1, MAP1LC3B, MAP1LC3C, MAP2K1, MAP2K6, MAP3K12, MAP3K15, MAP3K8, MAP3K9, MAP4K3, MARCHF9, MARCKS, MARCKSL1, MARVELD1, MAST1, MASTL, MATCAP2, MBD3, MBP, MCC, MCCC1, MCF2, MCF2L, MCRIP2, ME2, MECR, MED20, MED31, MEF2A, MEGF8, MEIS3, METAP1D, METRNL, METTL1, METTL16, METTL23, METTL25B, METTL26, METTL8, MEX3B, MEX3D, MFNG, MFSD12, MICALL2, MIDEAS, MIEF2, MIF, MINDY1, MINDY2, MISO1, MLH3, MLKL, MLLT6, MMAA, MMAB, MMP12, MMP19, MMP28, MMRN2, MN1, MNMIP1, MNX1, MOAP1, MOB3A, MOK, MON1A, MORC2, MOSPD1, MPHOSPH10, MPHOSPH6, MPI, MPP3, MPP7, MPZL2, MRC2, MRM1, MRO, MROH1, MROH6, MRPL12, MRPL24, MRPL3, MRPS9, MRTO4, MSANTD3-TMEFF1, MSLN, MSMO1, MT-ATP6, MT-ATP8, MT-CO3, MT-ND1, MT-ND2, MT-ND4L, MT-ND5, MT-ND6, MTARC1, MTERF3, MTHFD1L, MTHFD2L, MTHFR, MTIF2, MTMR12, MTPAP, MTREX, MTRR, MTX3, MUC1, MVD, MVK, MX1, MXI1, MYCBP, MYCL, MYH9, MYLK4, MYO1E, MYO5B, MYO7B, MYOF, MYOM2, MYRF, MYRFL, N4BP3, NAA15, NAA50, NAB2, NADSYN1, NAMPT, NANP, NAPRT, NARF, NARS2, NATD1, NBEAL2, NBN, NCEH1, NCKAP5, NCKIPSD, NDRG1, NDUFA12, NDUFAF1, NDUFAF2, NDUFAF7, NDUFV2, NECAB1, NECAB3, NEDD4L, NEDD9, NEFH, NEK8, NEMP1, NEU1, NEU3, NEXN, NFATC4, NFE2L1, NFIL3, NFKB2, NFKBIA, NFKBIE, NFKBIZ, NIFK, NIP7, NKD2, NLGN2, NLK, NLN, NOC2L, NOC3L, NOC4L, NOD1, NOG, NOL10, NOL3, NOL6, NOP16, NOP2, NOP53, NOP56, NOP58, NOPCHAP1, NPAS2, NPC1, NPC2, NPL, NPM3, NPR1, NPR3, NR4A1, NREP, NRG2, NRIP1, NSDHL, NT5E, NTHL1, NTN4, NUBP1, NUBPL, NUDT13, NUDT18, NUDT8, NUFIP1, NUP35, NUPR1, NXPH4, NYNRIN, ODC1, OGFOD1, OLFML2A, OLR1, OPA1, OPA3, OPTN, ORAI2, ORAI3, ORC2, ORC3, ORC5, OSBP2, OSBPL2, OSBPL5, OSMR, OTOG, OTOGL, OTUD1, OTUD6B, P2RX3, P2RX6, P2RY11, P2RY6, P4HA1, P4HA2, P4HB, PABIR3, PACC1, PAG1, PAK1, PAK1IP1, PALS1, PAM, PANK3, PAPPA, PAQR3, PAQR4, PBX1, PBXIP1, PCDH1, PCNX2, PCOLCE2, PCSK1, PCSK9, PCYT2, PDCD11, PDCD2L, PDCD6, PDE2A, PDE3B, PDE4B, PDE4C, PDGFB, PDK1, PDK3, PDK4, PDLIM2, PDP2, PDSS1, PDXP, PDZD7, PEBP4, PEDS1, PELI3, PER1, PERP, PFAS, PFDN1, PFKFB2, PFKFB4, PFKL, PFKP, PGAM1, PGAM5, PGAP2, PGAP6, PGK1, PGLS, PGM1, PGP, PGRMC2, PHACTR2, PHF1, PHF13, PHKB, PHYHIP, PIAS2, PIERCE2, PIGA, PIGB, PIGK, PIGL, PIH1D1, PIK3IP1, PIM3, PINK1, PINX1, PIP4P1, PIPOX, PISD, PKD1L2, PKM, PLA2G12A, PLA2G4A, PLA2G4C, PLAAT3, PLAC8, PLAGL1, PLAT, PLEKHF1, PLEKHG5, PLIN4, PLOD1, PLOD2, PLPP5, PLXND1, PMM2, PNO1, PNPLA3, PNPO, PNPT1, PNRC1, POFUT4, POGLUT2, POLI, POLR1A, POLR1B, POLR1F, POLR1G, POLR1H, POLR2G, POLR2H, POLR3B, POLR3G, POLR3GL, POP1, POP5, POU5F1, PPDPF, PPDPFL, PPFIA3, PPFIA4, PPIL3, PPIP5K2, PPME1, PPP1R13L, PPP1R15A, PPP1R16A, PPP1R3B, PPP1R3C, PPP1R3E, PPP2R5B, PPP3CA, PPRC1, PRADC1, PRDM1, PRDX2, PRDX4, PRMT3, PRMT7, PROCA1, PRORP, PRPF40B, PRPSAP2, PRR22, PRSS16, PRSS23, PRSS8, PRTG, PRXL2A, PSD2, PSD4, PSG4, PSMD14, PSME3, PSORS1C1, PTCD2, PTGES3L-AARSD1, PTGS2, PTPRB, PTPRF, PTPRH, PTPRR, PTTG1IP, PUM3, PUS3, PXDC1, PXDN, PXMP4, PYCR3, PYGL, QPRT, QRICH2, QRSL1, QSOX1, QTGAL, QTRT1, QTRT2, RAB11FIP5, RAB17, RAB32, RAB40C, RAB42, RAB43, RAB9A, RABEPK, RABGGTB, RABL3, RAD21L1, RAD52, RAP1GAP2, RAP2A, RAPGEF4, RAPSN, RARA, RASGRP3, RASSF1, RASSF7, RB1CC1, RBM45, RBMS1, RBPJ, RCL1, RDH11, RDH5, RDX, RELB, RELCH, RELT, REPS2, RERG, RETREG1, RFT1, RGL3, RHBDD1, RHBDF2, RHEBL1, RHOB, RHOBTB2, RHOF, RHOQ, RHPN2, RINT1, RIOK3, RIOX2, RLF, RMI2, RMND1, RNASE4, RNASEH2C, RNF113A, RNF122, RNF213, RNF223, RNF227, RNF5, RNFT2, RNMT, ROGDI, RORC, RPL13A, RPL36A, RPL7, RPP25, RPP40, RPS10, RPS10-NUDT3, RRAGC, RRP12, RRP15, RRP9, RRS1, RSAD1, RSBN1, RSKR, RSPH3, RTCA, RTEL1, RTL8B, RTL8C, RTN2, RTN4IP1, RTN4R, RTN4RL2, RUFY3, RUNDC1, RUNX1, RXFP1, RXYLT1, RYBP, S100A10, S100P, SAAL1, SAMD4A, SAMD9L, SAMHD1, SAMM50, SAMTOR, SAP30, SAP30L, SAT1, SAV1, SC5D, SCAND1, SCARB1, SCARF1, SCD, SCFD1, SCFD2, SCLY, SCML1, SCNN1A, SCX, SDC4, SDHA, SDSL, SEC14L4, SEC22A, SEC22B, SEC61G, SELENOT, SELENOW, SEMA3B, SEMA3C, SEMA3F, SEMA4B, SERINC2, SERPINI1, SESN1, SESN2, SESN3, SF3B6, SFMBT2, SFXN3, SFXN4, SH2B2, SH3BP2, SH3RF1, SH3YL1, SHC1, SHLD2, SHMT2, SHOC2, SHROOM3, SIAH2, SIDT2, SIL1, SIPA1L1, SIX5, SKIC3, SLC10A7, SLC11A1, SLC12A2, SLC12A3, SLC12A9, SLC16A13, SLC16A3, SLC16A4, SLC16A6, SLC16A9, SLC17A5, SLC19A1, SLC23A2, SLC25A1, SLC25A12, SLC25A17, SLC25A20, SLC25A36, SLC25A4, SLC25A45, SLC26A6, SLC27A3, SLC28A1, SLC28A3, SLC29A4, SLC2A1, SLC2A3, SLC30A1, SLC35A1, SLC35D1, SLC35D2, SLC35D4, SLC35E1, SLC38A2, SLC38A6, SLC39A1, SLC39A11, SLC41A1, SLC43A3, SLC44A2, SLC45A4, SLC48A1, SLC50A1, SLC66A1, SLC6A6, SLC6A9, SLC7A11, SLC9A3, SLC9A7, SLCO4A1, SLCO5A1, SLFN5, SLIRP, SLITRK5, SLPI, SMCR8, SMOC1, SMYD2, SNAPC5, SNCG, SNPH, SNRPE, SNTA1, SNTB1, SNX24, SNX25, SNX33, SOD2, SOHLH2, SORBS1, SORD, SORT1, SOX12, SP110, SPAG4, SPATS2L, SPDEF, SPHK1, SPICE1, SPMIP1, SPOCK2, SPOUT1, SPRY1, SPSB3, SQLE, SQOR, SREBF2, SRF, SRM, SRR, SRXN1, SSH3, ST3GAL1, ST6GAL1, ST8SIA5, STARD3NL, STARD4, STAT3, STAT5B, STBD1, STC2, STEAP4, STK11, STKLD1, STON2, STRADA, STS, STX3, STXBP4, SUGT1, SUN2, SUOX, SV2B, SVIL, SVOPL, SWAP70, SWT1, SYCE2, SYDE1, SYNJ2, SYT12, TAF12, TAF1A, TAF1D, TAF9B, TAMM41, TANC1, TANGO6, TAP2, TAPBP, TASOR2, TATDN1, TBC1D17, TBC1D19, TBC1D30, TBC1D9B, TBX1, TBX3, TC2N, TCAF2, TCF19, TCIM, TCP11L1, TCP11L2, TDG, TECPR1, TENT2, TEX15, TEX19, TFB2M, TFCP2, TFEB, TFPI, TFRC, TGFBI, TGFBR1, THADA, THAP8, THRA, TICAM2, TICRR, TIFA, TIGD3, TINCR, TIPARP, TIPIN, TK1, TLCD3A, TLE1, TLE2, TLE6, TLN2, TLR1, TLR6, TM4SF19, TMA16, TMBIM1, TMC5, TMC6, TMEM106B, TMEM120B, TMEM123, TMEM126A, TMEM132A, TMEM139, TMEM141, TMEM158, TMEM165, TMEM167B, TMEM178B, TMEM184A, TMEM184B, TMEM267, TMEM37, TMEM45A, TMEM53, TMEM60, TMEM86A, TMEM97, TMOD1, TMPRSS3, TMTC1, TNFAIP2, TNFAIP3, TNFRSF10D, TNFRSF12A, TNFRSF1A, TNFRSF21, TNFSF9, TNIP1, TNNT1, TNRC6C, TNS1, TOLLIP, TOMM70, TP53INP1, TP53INP2, TPD52L1, TPI1, TPMT, TPRA1, TPTEP2-CSNK1E, TRABD2A, TRANK1, TRAPPC6A, TRIB1, TRIB3, TRIM14, TRIM16, TRIM29, TRIM52, TRIM66, TRIML2, TRMT1, TRMT13, TRMT5, TRMT61A, TRNT1, TSC22D3, TSEN2, TSPAN13, TSPAN33, TSPAN9, TST, TSTD3P, TTC27, TTC39B, TTC5, TTC7A, TTYH3, TUBGCP4, TUBGCP6, TWF2, TXLNG, TYW1, TYW1B, U2SURP, UAP1L1, UBALD1, UBALD2, UBASH3B, UBC, UBE2O, UBE3D, UBXN8, UCHL5, UCN2, UFL1, UGP2, UGT8, ULK1, UNC119, UNC13B, UNC5B, UNC5CL, UNKL, UPP1, UPRT, UQCC1, URB1, URB2, USH1C, USP11, USP15, USP18, USP30, USP43, USP45, USP46, UTP14A, UTP15, UTP20, UTP4, VARS1, VAT1, VEGFA, VEGFB, VGLL3, VGLL4, VIM, VIPAS39, VIT, VKORC1, VLDLR, VPS36, VSIG10L2, VSIR, VWA8, VWDE, WASF2, WASHC3, WBP2, WDR12, WDR3, WDR35, WDR4, WDR43, WDR54, WDR5B, WDR75, WDR77, WDTC1, WFDC1, WFIKKN1, WIPI1, WNK2, WNT2B, WNT6, WRNIP1, WSB1, WWTR1, XPNPEP1, XPO4, YEATS2, YPEL2, YPEL3, YPEL5, YTHDC2, ZBTB1, ZBTB10, ZBTB21, ZBTB25, ZBTB38, ZC3H8, ZC3HAV1L, ZCCHC17, ZCCHC4, ZDBF2, ZER1, ZFYVE1, ZMAT3, ZMYND8, ZNF121, ZNF146, ZNF160, ZNF19, ZNF195, ZNF202, ZNF217, ZNF232, ZNF235, ZNF250, ZNF280C, ZNF292, ZNF30, ZNF324, ZNF358, ZNF395, ZNF425, ZNF441, ZNF514, ZNF556, ZNF618, ZNF641, ZNF646, ZNF653, ZNF654, ZNF672, ZNF680, ZNF692, ZNF696, ZNF789, ZNF831, ZNHIT6, ZNRF3, ZSCAN32, ZSWIM4, ZSWIM5, ZSWIM8, ZXDB

Column: 18_2023_5035_MOESM2_ESM.xlsx-EXOK583R_vs_FLAGwt_padj005-V4
Genes (788): A2M, ABCA10, ABCF2, ABCF2-H2BK1, ACSF2, ACSS2, ACTA2, ACTL8, ADAMTS5, ADAMTSL1, ADARB1, ADARB2, ADGRD1, ADGRG1, ADGRG2, ADIRF, AFF1, AGA, AHRR, AHSA1, AIF1L, AK4, ANK3, ANKAR, ANKEF1, ANKH, ANKRA2, ANKRD29, ANLN, ANP32E, ANXA1, ANXA3, AOC2, AP3B2, APOBEC3A, APOBEC3B, AREG, ARHGAP11A, ARHGAP11A-SCG5, ARHGAP24, ARHGAP32, ARHGAP6, ARHGDIB, ARHGEF28, ARL6IP1, ARMC1, ASB5, ASDURF, ASNSD1, ASZ1, ATAD1, ATF4, ATOSB, ATP1B3, ATP6V0A4, ATP7B, AURKA, AURKB, AUTS2, B4GALNT1, BANK1, BCAS3, BDNF, BECN1, BHLHE40, BICC1, BICDL1, BIRC3, BIRC5, BMERB1, BMP2, BMP5, BMP6, BMPR1B, BNC2, BOLA3, BORCS5, BRIX1, BSN, BTBD1, BTBD3, BTD, BUB1, BUB1B, BUB1B-PAK6, BZW2, C1QTNF6, C1RL, C1orf21, C3, C5AR2, C8orf33, C9, C9orf153, CA9, CABYR, CACNA1D, CACNA2D3, CACNB2, CACYBP, CALCOCO1, CALHM4, CALML4, CANX, CARD14, CASP4, CASP9, CAST, CAV2, CAVIN2, CBR1, CBX5, CCDC33, CCDC34, CCDC68, CCDC86, CCL28, CCN3, CCNA2, CCNB1, CCNB2, CCND3, CCNF, CCP110, CCR3, CCT4, CCT5, CCT6A, CD55, CDC20, CDC25A, CDCA2, CDCA3, CDCA4, CDCA8, CDH10, CDH5, CDKL4, CDKL5, CDKN1A, CDKN3, CDR2L, CDV3, CENPF, CEP55, CES3, CFAP161, CFAP263, CFI, CFL2, CHD9NB, CHORDC1, CKAP2L, CKS2, CLCA2, CLIC3, CMKLR2, COA7, COL15A1, COL1A1, COL25A1, COL4A5, COL4A6, COL8A1, CPD, CPEB4, CPLANE1, CPOX, CPQ, CPT1A, CRABP2, CRB1, CREBRF, CREG2, CREM, CRISPLD2, CRTC3, CRYBG1, CRYGN, CSE1L, CTH, CTTNBP2NL, CUL7, CYBRD1, CYP19A1, DAB2, DAPP1, DAW1, DCBLD1, DDB2, DDI2, DFFA, DGKI, DHX33, DISC1, DKC1, DKK1, DLGAP4, DMD, DNAH5, DNER, DNM1, DNMT3A, DNTTIP2, DOCK3, DOCK4, DOK1, DPYD, DQX1, DTYMK, DUSP1, DUSP10, DUSP2, DUSP8, DYNLL2, DYNLT3, EBF1, ECM1, EDIL3, EEIG2, EFCAB5, EFR3B, EIF1B, EIF2S1, EIF3A, EIF3B, EIF3J, EIF6, EMP1, ENTPD7, EPAS1, ERCC6L, ERH, ESCO2, ESPL1, ESR1, ETNPPL, ETV5, EVL, EXOC6B, EXOSC10, EXOSC5, FAM216A, FAM3B, FANCB, FAP, FAS, FBN1, FBN2, FBXO2, FBXO27, FBXO32, FBXO43, FBXW10, FBXW10B, FCN2, FDXR, FEZ2, FGF2, FGFBP1, FGFR3, FKBP4, FLNA, FMNL1, FNDC7, FOLR1, FOXM1, FOXN4, FSTL3, GAB2, GABARAP, GABRA1, GAL, GALNT2, GALNTL6, GAMT, GARRE1, GATC, GBP3, GDA, GDAP1, GDF15, GEMIN5, GHITM, GINS3, GINS4, GLCCI1, GLIS1, GLO1, GLP2R, GNAS, GNG11, GPATCH4, GPCPD1, GPD1L, GPNMB, GPR153, GPR155, GPR37, GPRC5A, GRAMD1B, GRB10, GSDMD, GTF3A, GTF3C4, GTF3C6, H1-4, H1-5, H2AC11, H2AC13, H2AC16, H2AC17, H2AC4, H2AC7, H2AC8, H2AX, H2AZ1, H2BC10, H2BC11, H2BC12, H2BC13, H2BC15, H2BC17, H2BC26, H2BC4, H2BC7, H2BC9, H3C10, H3C12, H3C2, H3C7, H3C8, H4C3, H4C5, H4C8, HADH, HASPIN, HCN2, HDAC9, HELB, HERC4, HGSNAT, HHAT, HJURP, HKDC1, HMCN1, HMGB2, HMMR, HR, HRK, HSP90AA1, HSP90AB1, HSPA8, HSPB8, HSPD1, ICA1, ID2, IFI44, IGF2BP1, IGF2BP2, IGSF1, IL15, IL1RAP, IL4R, IMMP2L, IMPG2, INPP1, IPO9, IQCH, IRAK2, ITGA1, ITGB8, ITPA, ITPR1, JAG1, JAG2, JAZF1, KCNH5, KCNK5, KCNMB2, KCNRG, KDM5B, KDM7A, KIAA0040, KIAA1217, KIF11, KIF14, KIF15, KIF18B, KIF1C, KIFC1, KLHDC1, KLHL13, KLRC3, KLRC4-KLRK1, KLRK1, KNSTRN, KPNB1, KREMEN1, KRI1, KRT13, KRT17, KYNU, LAMB3, LAMP1, LATS2, LBR, LGSN, LMLN, LOC127933115, LPGAT1, LPL, LRATD2, LRFN1, LRP1, LRP12, LRP4, LRP8, LRRC8B, LYAR, LYPD3, MAD2L1, MAFA, MAFK, MAGED2, MAGOHB, MAL2, MAML2, MAML3, MAPK4, MAPKAPK5, MAST4, MBD5, MBP, MCM10, MCTP2, MEIS3, MELK, MGP, MILR1, MKI67, MKKS, MME, MMP12, MN1, MOV10L1, MPZL3, MRO, MROH1, MRPL12, MRPL20, MRTO4, MT-CO3, MT-ND2, MT-ND3, MT2A, MUC16, MYC, MYLK4, MYO15B, MYO1A, MYO6, MYORG, MYPN, NAA20, NAALADL2, NACAD, NARS1, NAV1, NCALD, NCAPG2, NCAPH, NCK2, NDC1, NEFH, NEGR1, NEIL3, NEK2, NEURL1B, NEXN, NHS, NKD2, NOB1, NOLC1, NOM1, NOP14, NOP16, NOP56, NOP58, NPM1, NR4A1, NR4A2, NR4A3, NRG2, NTN4, NUAK1, NUCLEOLIN, NUF2, NUSAP1, NYAP2, ODC1, OGDH, OIP5, OLR1, OSBP2, OTOGL, OTUD7A, P2RY11, P3H2, P4HA3, PA2G4, PABIR3, PAG1, PAK1IP1, PAK6, PAM, PAPLN, PAPPA, PBK, PCDH9, PCNA, PCSK1, PDE1C, PDE3A, PDK4, PEG10, PER3, PEX2, PGAP6, PGBD5, PHLDB2, PIK3R2, PIMREG, PINX1, PITHD1, PLCB2, PLEKHA4, PLEKHA5, PLEKHA6, PLEKHA7, PLEKHG1, PLEKHH1, PLK1, PLPP3, PLXNA2, PMP22, PNP, POLE3, POLQ, POLR1B, POLR1E, POLR1G, POU2F3, PPARG, PPDPFL, PPID, PPIL1, PPIL6, PPL, PPP2R5B, PRAG1, PRC1, PRG4, PRKCH, PRMT5, PROCR, PRPF4, PRPS1, PRSS23, PSAT1, PSCA, PSG4, PSG8, PSMB2, PSMC3IP, PSMD11, PSMD13, PSMD6, PSMD7, PSORS1C1, PTEN, PTGFR, PTGS2, PTPRB, PTPRM, PTPRQ, PTTG1, PXN, PXYLP1, PYGL, RAB17, RAB27B, RAB31, RAB43, RAB6B, RACGAP1, RASGRP3, RBMS2, RBMS3, REPS2, RETREG1, RGS2, RHBDF1, RIMS4, RMND5A, RNF144B, RNF6, RPL22L1, RPS6KC1, RRM1, RRM2, RSL1D1, RSL24D1, RWDD2A, SACK1A, SACK1D, SAMD4A, SAPCD2, SAT1, SCARF1, SCCPDH, SCG2, SCG5, SCN8A, SDR16C5, SDSL, SEMA5A, SERBP1, SERPINB5, SET, SF3B6, SGCA, SGO2, SH3GL2, SHC1, SHCBP1, SKA1, SKA3, SLC12A3, SLC13A3, SLC16A6, SLC19A1, SLC1A1, SLC25A16, SLC25A19, SLC25A21, SLC29A1, SLC30A1, SLC35A5, SLC35F3, SLC35G2, SLC38A1, SLC38A5, SLC39A4, SLC43A1, SLC49A4, SLC6A17, SLC6A19, SLC6A8, SLC8A1, SLC9D1, SMIM14, SNAI2, SNAP25, SNRPC, SNRPD1, SNTB1, SORBS2, SORD, SPC25, SPDL1, SPRED1, SRXN1, SSRP1, SSUH2, ST6GAL1, STC2, STEAP4, STK17A, STMN1, STRA6, STT3A, SVEP1, SVOPL, SWT1, SYNCRIP, SYNPO, SYP, SYT1, TAC3, TACC3, TARP, TBC1D2, TBC1D22B, TBX3, TCOF1, TCP1, TCP11L2, TCTN1, TEF, TFAM, TFAP4, TFDP1, TFPI, TFR2, TGFBR1, TGFBR2, THSD4, THSD7B, THUMPD1, TIMP3, TINAGL1, TM4SF1, TM7SF3, TMEM109, TMEM117, TMEM123, TMEM139, TMEM150A, TMEM178B, TMEM256, TMEM59L, TMPO, TMT1A, TNFAIP3, TNFRSF10B, TNS4, TOGARAM2, TOMM5, TOP2A, TP53INP1, TP53INP2, TP63, TPK1, TPPP, TPRG1L, TPX2, TRANK1, TRAPPC3L, TRAPPC9, TRIML2, TSLIG3A, TSNARE1, TSPAN1, TSPAN31, TSPAN8, TSR1, TUBB3, TUBB4B, TWNK, TXN, TYW2, U2AF1, UBA2, UBE2C, UBE2T, UMPS, UNC13D, UQCR10, URB2, VDAC1, VTN, VWA5A, VWA7, VWCE, WDR3, WIPI1, WNT10B, XPOT, XRCC2, YDJC, YPEL5, YWHAG, ZC3H12A, ZDHHC11, ZDHHC11B, ZEB2, ZHX2, ZMAT3, ZNF223, ZNF367, ZNF556, ZNF641, ZNF652, ZNF704, ZNF831, ZSWIM5, ZWINT

Column: 18_2023_5035_MOESM2_ESM.xlsx-EXOK583R_vs_EXOWT_padj005-V4
Genes (23): ALDH3A1, APOL1, ARHGDIB, ARNT2, B4GALNT1, C1orf21, CA9, COL27A1, EEIG2, FAM124A, FOLR1, GPM6B, IGF2BP1, IGSF1, LPL, MTUS2, MYO1A, NRG2, OGN, PGBD5, PTGS2, STAC2, TSPAN8

Column: 18_2023_5035_MOESM2_ESM.xlsx-EXOSC10wt_vs_FLAGwt_padj005-V4
Genes (754): A2M, ABCA10, ABCB6, ABCF2, ABCF2-H2BK1, ACSF2, ACSS2, ACTA2, ACTL8, ADAMTS5, ADAMTSL1, ADARB1, ADGRB2, ADGRD1, ADGRG1, ADGRG2, AGPAT2, AHNAK2, AHSA1, AIF1L, AK4, ALDH3A1, ALDH3A2, ALPP, ANK3, ANKAR, ANKH, ANKRD29, ANLN, ANP32E, ANXA3, AP3B2, APOL1, AQP3, AREG, ARHGAP6, ARHGEF28, ARL5A, ARL6IP1, ARMC6, ARMH1, ARNT2, ASB5, ASDURF, ASNSD1, ASRGL1, ATAD1, ATF4, ATOSB, ATP1B3, ATP6V0A4, AURKA, AURKB, B4GALNT4, BCAS3, BECN1, BHLHE40, BICC1, BICDL1, BIRC3, BIRC5, BMERB1, BMP2, BMP6, BMPR1B, BNC2, BOLA3, BORCS5, BSCL2, BSN, BTD, BUB1, BUB1B, C13orf46, C1QTNF1, C1QTNF6, C1orf21, C3, C5AR2, C8orf33, C9, C9orf152, CABYR, CACNA1D, CACNA2D3, CACNB2, CALCOCO1, CALHM4, CALML4, CAMKK1, CANX, CARD14, CASP4, CASP9, CAV2, CBR1, CBR3, CBX5, CCDC177, CCDC33, CCDC34, CCDC68, CCL28, CCN1, CCN3, CCNA2, CCNB1, CCNB2, CCND3, CCNF, CCT4, CD55, CD83, CDC20, CDC25A, CDCA2, CDCA3, CDCA4, CDCA8, CDH10, CDH5, CDK4, CDKL4, CDKL5, CDKN1A, CDKN3, CDR2L, CDV3, CENPF, CEP55, CES3, CFAP119, CFAP144, CFAP69, CFB, CFH, CFI, CFL2, CHD9NB, CHML, CKAP2L, CLCA2, CLIC6, CMKLR2, COA7, COL15A1, COL1A1, COL25A1, COL27A1, COL4A5, COL4A6, COL5A2, CPEB4, CPOX, CPQ, CRABP2, CRB1, CREBRF, CREG2, CREM, CRISPLD2, CRTC3, CTF1, CTH, CTNNB1, CTTNBP2NL, DAB2, DAW1, DCAF5, DCBLD1, DFFA, DGKI, DISC1, DKC1, DKK1, DLG2, DLGAP4, DMD, DNAH5, DNAH6, DNAJC12, DNER, DNM1, DNMT3A, DOCK3, DOCK4, DOK1, DPYD, DQX1, DTYMK, DUSP1, DUSP10, DUSP2, DUSP4, DUSP8, DYNLL2, DYNLT3, EBF1, ECM1, EDIL3, EFCAB5, EGFL7, EID3, EIF2AK3, EIF2S1, EIF6, EMP1, ENC1, ENOX1, ENTPD7, ENTR1, EPAS1, EPS8L2, ERCC6L, ERG28, ESCO2, ESR1, ETNPPL, ETV5, EVL, EXOSC10, EXOSC5, FAAH2, FAM216A, FAM3B, FAP, FBN2, FBXO2, FBXO32, FBXO43, FBXW10, FBXW10B, FBXW5, FCN2, FEZ2, FGF2, FGFR2, FGFR3, FHL1, FLNA, FMNL1, FNDC3A, FNDC7, FOXM1, FOXN4, FRRS1, FSIP1, FSTL3, FTSJ1, GAB2, GABRA1, GAL, GALNT2, GALNT5, GALNTL6, GAMT, GATC, GBP3, GCH1, GDA, GDAP1, GDF15, GEMIN5, GGT1, GHITM, GINS3, GLCCI1, GLIS1, GLO1, GLP2R, GNAS, GPATCH4, GPCPD1, GPD1L, GPNMB, GPR153, GPR155, GPR37, GPR87, GPRC5A, GRAMD1B, GRB10, GRIK2, GSDME, GTF3A, H1-2, H1-4, H1-5, H2AC11, H2AC12, H2AC13, H2AC16, H2AC17, H2AC4, H2AC7, H2BC10, H2BC11, H2BC12, H2BC13, H2BC15, H2BC17, H2BC18, H2BC21, H2BC26, H2BC4, H2BC5, H2BC7, H2BC8, H2BC9, H3C10, H3C12, H3C13, H3C2, H3C7, H3C8, H4C12, H4C2, H4C3, H4C8, HADH, HASPIN, HCN2, HDAC9, HFE, HGSNAT, HHAT, HJURP, HKDC1, HMCN1, HMGB2, HMMR, HOXD10, HR, HSP90AA1, HSP90AB1, HSPA12A, HSPA2, HTR1D, ICA1, ID2, IFI44, IGSF9, IKZF4, IL15, IL1RAP, IL32, IL4R, IMMP2L, IPO9, IQCH, IRAK2, ISG20, ITGA1, ITGA5, ITGB8, ITPA, ITPKB, ITPR1, ITPRIP, JAG2, JAZF1, KATNAL2, KCNH5, KCNK5, KCNMB2, KCNRG, KDM5B, KDM7A, KIF18B, KIF1C, KIFC1, KLF14, KLHL13, KLHL3, KLLN, KNSTRN, KPNB1, KREMEN1, KRI1, KRT13, KRT17, KRT18, KYNU, LAIR2, LAMB3, LAMP1, LATS2, LBR, LGSN, LIPH, LMNTD1, LOC127933115, LPGAT1, LPL, LRATD2, LRFN1, LRFN4, LRP1, LRP12, LRP8, LRRC28, LSM4, LY6K, LYAR, LYPD3, MAD2L1, MAFA, MAFK, MAL2, MAML2, MAML3, MAMLD1, MAPK4, MAPKAPK5, MAST4, MCF2, MCF2L, MCTP1, MCTP2, MEIS3, MFSD12, MGAT5B, MGP, MILR1, MKKS, MME, MMP12, MN1, MNMIP1, MOV10L1, MPZL3, MRO, MROH1, MRPL20, MRTO4, MT-CO1, MT-CO2, MT-CO3, MT-ND3, MT2A, MTUS2, MUC16, MYC, MYCBP, MYLK2, MYLK4, MYO15B, MYO1A, MYO6, MYORG, MYPN, NACAD, NANOS3, NAV1, NCALD, NCAPH, NCEH1, NCK2, NDC1, NDUFAF4, NEFH, NEGR1, NEIL3, NEK2, NES, NEU1, NEURL1B, NEXN, NHS, NIFK, NKD2, NOLC1, NOP16, NOP56, NPC1, NPM2, NPR1, NR4A1, NR4A2, NR4A3, NRG1, NRG2, NTN4, NTS, NUAK1, NUCKS1, NUCLEOLIN, NUSAP1, NYAP2, ODC1, OGDH, OGN, OIP5, OLR1, OSBP2, OTOGL, OTUD6B, OTUD7A, P2RY11, P2RY6, P3H2, P4HA3, PA2G4, PABIR3, PAG1, PAM, PAPLN, PAPPA, PBK, PCOLCE2, PCSK1, PDE1A, PDE1C, PDE3A, PDK4, PEG10, PEX2, PGAP6, PHLDB2, PIAS3, PIMREG, PITPNC1, PKD1L2, PLA2G4C, PLAC8L1, PLAUR, PLCB2, PLCB4, PLEKHA5, PLEKHA6, PLEKHG1, PLEKHH1, PLK1, PLPP3, PLSCR4, PMP22, PNP, POLE3, POLQ, POLR1E, POLR1G, POU2F3, PPARG, PPDPFL, PPIL1, PPIL6, PPL, PPP2R5B, PRDM1, PRG4, PROCR, PRPF4, PRPS1, PRSS23, PSCA, PSG4, PSMB2, PSMD13, PSORS1C1, PTEN, PTGS2, PTPRB, PTPRQ, PTTG1, PXN, PXYLP1, RAB17, RAB27B, RAB43, RAD9B, RASGRP3, RBMS2, RBMS3, RBPMS, REPS2, RETREG1, RGS2, RHBDF1, RINL, RMND5A, RNF182, RPL22L1, RPS6KC1, RRM2, RRP1, RRP7A, RRS1, RUNX1, SACK1D, SAMD4A, SAPCD2, SAT1, SCARF1, SCCPDH, SCG2, SCG5, SCN8A, SDC3, SDR16C5, SDSL, SELENOI, SEMA5A, SERPINB5, SERPINF2, SERPING1, SF3B6, SGCA, SH3GL2, SH3RF1, SHC1, SHCBP1, SKA3, SLC13A3, SLC16A13, SLC16A4, SLC16A6, SLC19A1, SLC25A16, SLC26A9, SLC28A3, SLC29A1, SLC30A1, SLC35A5, SLC35G2, SLC38A5, SLC39A4, SLC43A1, SLC48A1, SLC49A4, SLC6A17, SLC6A19, SLC6A8, SLC8A1, SMIM14, SNAI2, SNAP25, SNCG, SNRPC, SNTB1, SORBS2, SORD, SPATA9, SPRED1, SPTBN5, SSUH2, ST6GAL1, STAC2, STC2, STEAP4, STK17A, STMN1, STON2, STOX1, STRA6, SVEP1, SVOPL, SWT1, SYNCRIP, SYNPO, SYP, SYT1, TAC3, TAF4B, TARP, TBC1D2, TBC1D22B, TBX3, TBXA2R, TCP11L2, TEF, TEX19, TFAP4, TFDP1, TFPI, TFR2, TGFB2, TGFBR1, TGFBR2, TIMP3, TINAGL1, TM4SF1, TM7SF3, TMEM109, TMEM150A, TMEM156, TMEM178B, TMEM239, TMEM45A, TMEM86A, TMPO, TMT1A, TNFAIP3, TNFRSF10B, TNNC1, TNS1, TNS4, TOGARAM2, TOP2A, TP53INP1, TP53INP2, TP63, TPK1, TPPP, TPRG1L, TPX2, TRANK1, TRAPPC3L, TRAPPC9, TRIM38, TRIML2, TSLIG3A, TSNARE1, TSPAN1, TSR1, TUBB3, TUBB4B, TYW2, UBA2, UBE2C, UBE2S, UBE2T, UNC13D, UQCR10, URB2, USH1C, USP43, VDAC1, VEPH1, VTN, VWA5A, VWA7, VWCE, WFDC1, WIPF1, WIPI1, WNT10A, XPOT, XPR1, YDJC, YWHAG, ZDHHC11, ZDHHC11B, ZEB2, ZFP36, ZFYVE1, ZHX2, ZMAT3, ZNF556, ZNF618, ZNF641, ZNF652, ZNF66, ZNF704, ZNF831
